Paper: PMC4726593
Source: Rummagene, which extracts columns of genes from supplementary tables. Genes are given as human symbols even where the study used another organism, and not in the table's order.

Column: pone.0147705.s005.xls-Sheet2-Unnamed_0
Caption: milk yield, and non-normalized RQ of target genes using the CORR procedure in SAS (**S2 File**)  Pearson correlation analysis using each 10 ICGs, total μg RNA/mg tissue, milk yield, and non-normalized RT-qPCR data for CSN1S1.(XLS)  Click here for additional data file
Genes (12): CSN1S1, EIF6, ESR1, GAPDH, LRP10, MRPL39, MRPS15, MTG1, MYC, RPS23, RPS8, UXT

Column: pone.0147705.s004.xls-Sheet2-Unnamed_3
Caption: and the sequence was confirmed in BLAST against all possible transcript sequences in NCBI (**S1 File**)  Sequencing results for the validation of the 10 ICGs PCR products.(XLS)  Click here for additional data file
Genes (9): ACTB, GAPDH, LRP10, MRPL39, MRPS15, MTG1, RPS23, RPS8, UXT
